Source: Rummagene, which extracts columns of genes from supplementary tables. Genes are given as human symbols even where the study used another organism, and not in the table's order.

Genes (29): TNFRSF10C, MGAM, SLC25A37, CPPED1, G0S2, CREB5, PDE4B, CEACAM3, LILRB2, MME, FPR1, CSF3R, KCNJ15, CD93, SLC22A4, BST1, ALPL, FPR2, SIGLEC5, DYSF, S100A12, CXCR2, CXCR1, CYP4F3, TECPR2, CRISPLD2, FCGR3B, FCAR, HPSE
Column: Table_2.xlsx-Table_S2-Table_S2_Neutrophils-associated_gene_set
Caption: Click here for additional data file

Genes (29): CXCR2, CREB5, CYP4F3, CSF3R, CEACAM3, TNFRSF10C, G0S2, FCAR, CD93, CRISPLD2, FPR1, TECPR2, LILRB2, SLC22A4, MME, H2BC4, BST1, CXCR1, FPR2, ALPL, KCNJ15, DYSF, MGAM, FCGR3B, S100A12, CPPED1, SLC25A37, PDE4B, HPSE
Column: Table_2.xlsx-Table_S2-Unnamed_2
Caption: Click here for additional data file

Genes (38): IRAK4, TLR7, CXCL8, AKT1, PIK3CA, CTSG, CSF3, MAPK3, ITGB2, IL1B, F3, RIPK3, CLEC6A, MTOR, MMP9, MAPK1, RIPK1, ELANE, TLR4, IL6, SELP, PTAFR, TLR2, SIGLEC14, IL17A, ITGAM, DNASE1, ENTPD4, KCNN3, MPO, ATG7, AKT2, TLR8, SELPLG, TNF, CYBB, HMGB1, PADI4
Column: Table_3.xlsx-Table_S3-Table_S3_NETs-related_gene_set_summarized_in_the_literature_review
Caption: Click here for additional data file

Genes (37): ATG7, ENTPD4, PTAFR, CLEC6A, MMP9, IL1B, IL6, TLR8, F3, CTSG, ITGB2, CYBB, ELANE, ITGAM, RIPK1, TNF, MPO, TLR2, HMGB1, SIGLEC14, MAPK1, IL17A, TLR7, PIK3CA, CXCL8, AKT1, TLR4, SELP, MAPK3, AKT2, SELPLG, IRAK4, CSF3, MTOR, KCNN3, RIPK3, PADI4
Column: Table_3.xlsx-Table_S3-Unnamed_2
Caption: Click here for additional data file

Paper: PMC9549764
